Source: Rummagene, which extracts columns of genes from supplementary tables. Genes are given as human symbols even where the study used another organism, and not in the table's order.

Genes (11): DUSP1, RASGEF1C, DCLK3, ACKR3, IBSP, CCBE1, DPPA2, SERPINE1, ADAMTS8, GAMT, RADIL
Column: ol-18-03-2330.nxml--Ensembl_ID; ol-18-03-2330.nxml--Gene_symbol
Caption: prognostic RNAs. All 12 prognostic RNAs were identified as risk factors with positive coefficients (**Table II**)  Information of mRNAs and microRNAs in the integrative signatureRASGEF1CDUSP1RADILADAMTS8ACKR3GAMTCCBE1SERPINE1DCLK3DPPA2IBSPmiR-184

Paper: PMC6676680
